Paper: PMC9582692 (part 2 of 2)
Gene lists read by software from the paper's tables and supplementary files (Rummagene). Names were converted to human gene symbols, whatever the organism studied; row order is not kept.

Column: CAM4-11-3886-s004.doc-1-Unnamed_0
Caption: TCGA database, there were 1805 downregulated and 1932 upregulated AHGs in BC tissues (Table **S1**)  Table S1  Click here for additional data file
Genes (193): ABCA12, ABCG1, ADRM1, ALDOA, ANKLE2, AP1G2, ARHGEF2, ARMCX6, ATAD2, ATIC, ATP1B3, ATP2A2, AUNIP, BAZ1A, BCAP31, BCL2L1, BCL2L12, BCS1L, BIRC7, BST2, BYSL, C8orf33, CAPN12, CASP8, CCDC9, CCNB2, CDC20, CDH1, CDH2, CENPB, CHEK2, CLCN5, CLTB, COL13A1, COL1A2, CORO1A, CTSD, CTSZ, CXCL10, CYBC1, DBN1, DDX11, DHCR7, DHX29, DNAJC2, DNAL4, DUT, EBNA1BP2, ELK1, ELOC, EME2, EPO, ERFE, F2RL2, FADS2, FAM110B, FHAD1, FJX1, GPATCH2, GRK6, HEXIM1, HK1, HLA-DRB1, HNRNPA2B1, HSP90B1, HSPA1B, HTATSF1, IFITM10, IGFBP2, IKBKB, IL18, IL1RN, IPO13, IRF1, IRX3, ISYNA1, KRAS, LAT, LBHD1, LETM1, LGALS3BP, LIMD1, LIME1, LMNB1, LRRC41, LSM2, LSM3, MACO1, MDH2, MGAT4B, MKI67, MMP14, N4BP3, NADSYN1, NARF, NBEAL2, NDUFS2, NECAP1, NEFH, NELL2, NFATC4, NFKBIB, NFKBIE, NOL8, NPM1, NR2F6, NTMT1, NUDT3, OCLN, OSTF1, PARN, PAX2, PCSK1, PDLIM2, PGK1, PLAC1, PLAU, PLEKHB2, PLK4, PLXNB2, POLR2D, POP4, PPA2, PPEF1, PPFIA4, PPP1R14B, PPP1R16A, PRC1, PRELID3A, PRKCZ, PRMT5, PRPSAP2, PRRC2C, PSMA3, PSMA6, PSMD14, PTOV1, PTP4A3, PTTG1, RAD21, RAD54B, RBM14, RFC5, RIC8A, RITA1, RNASET2, RNF114, RRM2, SAC3D1, SDC1, SH3BP4, SIDT1, SIGMAR1, SKAP1, SLC16A3, SLC35E1, SLC38A10, SLC39A4, SLC6A6, SLCO5A1, SMS, SPAG5, SPTSSA, SREBF1, SRPRA, STMN1, STX5, TANC2, TDG, TGIF2, TICAM1, TIMELESS, TIMM17A, TNFAIP6, TOPBP1, TOR1AIP2, TRADD, TRAF3IP3, TRIM15, TRIP4, TSFM, TYMS, UBALD2, UBE2F, ULK1, VBP1, VEGFA, ZMIZ1, ZNF184, ZNF324B, ZNF629, ZNF764, ZNRF1

Column: CAM4-11-3886-s004.doc-1-Unnamed_1
Caption: TCGA database, there were 1805 downregulated and 1932 upregulated AHGs in BC tissues (Table **S1**)  Table S1  Click here for additional data file
Genes (192): ABCB10, ACOD1, ACSL3, ACTG1, ANP32A, AP1S1, AP3B1, AP3M2, APOC1, APOL1, ARF3, ARHGAP45, ARL6IP1, ARPC3, ARPC5, ASNS, BRD3OS, C4B, CADPS, CARM1, CASP2, CCDC185, CCDC6, CCNB1, CD2BP2, CDC7, CDCA5, CDK5RAP3, CDKN2A, CDT1, CELF1, CENPQ, CHCHD2, CHRAC1, CHST1, CHST15, CIMIP5, CLPB, COA7, COL18A1, COLGALT1, COQ2, COX6A1, CSE1L, DDX49, DEDD, DMP1, DOHH, DYNLL2, E2F1, EDC3, EIF4A3, EMG1, ENDOG, ENOPH1, EVA1A, EXO1, FAM234B, FANCI, FBXL8, FBXO5, FYB1, GALNT18, GAPDH, GLB1, GLO1, GNA13, GRIP1, GSK3A, GTF2H2, GTF2IRD1, GTPBP3, HBS1L, HDAC1, HMGN2, HMMR, HNRNPD, HSPA5, HYOU1, IFNGR2, IGSF6, KCNK1, KIAA0319, KLHL35, LASP1, LDOC1, LIMD2, LPCAT1, LRIF1, LURAP1L, MCM5, MCM6, MED15, MED26, MELK, MICU1, MIF, MMP1, MPHOSPH9, MRPS33, MRPS34, MYBL1, MZT2B, NARS2, NBL1, NCAPG2, NDC80, NDUFA5, NHERF1, NOP2, NPRL2, NRSN2, NUP205, NVL, OGFR, ORC1, OTULIN, PAIP1, PARP2, PDIA4, PFDN4, PHB1, PHF5A, PHLDA2, PIM2, PKMYT1, PLEKHA8, PLEKHF2, PMEPA1, POLE2, POLR3C, PON2, PPAT, PRPF19, PRPS1, PRSS23, PSMB3, PSMB8, PSMB9, PSMC2, PSMC3, PSMC6, PSMD2, PSME2, PTTG1IP, PXDN, RAB1B, RABEPK, RAN, RGS14, RPA3, RPE, SCAMP4, SDSL, SEC23IP, SERP1, SH3BGRL3, SHMT2, SIPA1, SIX4, SLC2A1, SLC35D3, SLC38A6, SNAP29, SNRPA, SP140, SPATA20, SPATS2L, SPHK1, SPTBN2, SRD5A2, SRP19, STAT1, STK26, SUMO3, TBC1D30, TGFB1, TMCC1, TMSB15B, TOP3A, TRPC4AP, UBAP2L, UBB, UBE2L6, UBQLN4, USP46, VPS72, WDR45B, WDR74, ZNF296, ZNF581, ZNF623

Column: CAM4-11-3886-s004.doc-1-Unnamed_2
Caption: TCGA database, there were 1805 downregulated and 1932 upregulated AHGs in BC tissues (Table **S1**)  Table S1  Click here for additional data file
Genes (190): ACYP1, ADAM19, ADAMTS13, AMBRA1, AMPD3, APOL2, APRT, ARHGAP11A, ARHGAP4, ARMC6, ARPC1B, ASCC2, ATP5MK, BAK1, BCAT1, BFAR, BIK, BLVRA, BRMS1, BSCL2, BTBD10, C2orf15, C3orf52, CAPG, CCDC85C, CCDC86, CCNE2, CCSAP, CCT4, CD22, CD86, CDC25A, CELSR2, CENPN, COPA, COPE, CSTF2, CUL2, DAXX, DDX54, DNASE1L1, DPM2, E4F1, EBPL, ECT2, EFNA1, EGLN2, EGLN3, EIF2AK2, EIF2S2, EIF4E, ENPP1, ENSA, EPHB2, EXOSC1, FKTN, GALNT1, GDF11, GK, GNAS, GNPDA1, GPC1, GPR107, GPR35, GPR84, GTF3C1, GTPBP2, HEATR1, HJURP, HMGA2, HS3ST3A1, HSBP1, HSP90AA1, HSPD1, IFITM1, IFT27, INTS14, KDM2B, KIF2C, KIFC1, LONP1, LRRC42, MAGT1, MAPKAPK3, MARCKSL1, MAZ, MCEMP1, MCTS1, MCUB, MIEN1, MOGS, MRPL40, MTMR14, MYCBP, MYCN, NAPA, NDC1, NEK6, NET1, NFE2L3, NMU, NOMO1, NREP, NUBP1, NUP43, OCEL1, OIP5, P3H3, PAK4, PANK3, PCMT1, PDK3, PDSS1, PFDN1, PGM2, PGM3, PHEX, PHTF1, PIH1D1, PIMREG, PITX1, PLAGL2, PLP2, POLE, POR, PPID, PPM1G, PPP1CA, PRAME, PRRT2, PSMA1, PSMA2, PSMA4, PSMA7, PSMB1, PSRC1, PTGFRN, PTK2, PTRH2, PYCR3, RAB35, RAC1, RAI14, RAMP1, RAVER1, RBM11, RBPJL, RHOC, RNF19B, RPP40, RRP1, RRP15, SAMSN1, SAT1, SH2D2A, SLC25A15, SLC7A5, SMPDL3B, SOX2, SPAG1, SPC25, SPINT2, SRSF2, SSX2IP, ST6GALNAC2, TACC3, TCEA1, TCF19, TEAD4, TGM2, TIPIN, TMEM106C, TMEM41B, TMTC4, TRAF2, TRAF4, TRAPPC6A, TSEN2, TSPAN9, TUBA1C, TUBB4B, TXNL1, UBE2T, UBFD1, UQCRC1, VAMP8, VWA1, YIPF5, YWHAH, YWHAZ

Column: CAM4-11-3886-s004.doc-1-Unnamed_3
Caption: TCGA database, there were 1805 downregulated and 1932 upregulated AHGs in BC tissues (Table **S1**)  Table S1  Click here for additional data file
Genes (192): ADGRB2, AKT1, ALDH18A1, ANGPTL6, ANKRD9, ARFIP2, ARHGDIA, ARL1, ASPN, ATP7B, AURKA, AXIN1, BUD23, C2orf68, CAP1, CD48, CDC25B, CDCP1, CEP83, CFAP90, CHAF1A, CHERP, CHST14, CISD1, COX7C, CRTC2, CSPP1, CTNNA1, CXCL13, CYP51A1, DCTN5, DDX41, DENND1B, DENND2D, DIO1, DYRK1B, EDN2, EHD1, EIF4EBP1, EIF5A, ELF3, EPHB4, ERBB2, ERCC6L, EXOSC2, FAM89B, FBXO28, GALNT2, GART, GDI2, GDNF, GEMIN2, GFUS, GINS3, GPRC5A, GRB2, HDLBP, HES6, HMBS, HMG20B, HMGA1, HSD3B7, HSF1, HSPA1A, HSPA4, ICAM1, IFI35, IFIT3, IGF1R, ING2, INHA, IRF5, ITGA11, JAKMIP2, JMJD4, KDELR2, KIAA0930, KIN, KNTC1, KPNB1, LAPTM4B, LARP4, LDHA, LRP8, LRRC61, MAP3K13, MASTL, MICB, MRPS12, MRPS17, MRTO4, MT1H, MTCL1, MTFP1, NCAPD3, NCS1, NDUFA13, NFS1, NME4, NMI, NOCT, NPEPPS, NSDHL, NUDT18, NUP188, NUP58, OPN3, OSER1, PAFAH1B3, PAPOLA, PARPBP, PCNA, PDCD6, PFKFB4, PFKL, PI4K2A, PI4KB, PIDD1, PLK1, PLOD1, PMPCA, PNO1, PPIF, PRR7, PSMB4, PSMD4, PSME3, PSME4, PTPRN, PWP2, PYCARD, PYCR2, RAD51AP1, RBCK1, RCN2, RCOR1, RGPD4, RGS16, RHBDD3, RHOF, RNF34, RNFT2, RRBP1, RRP9, SACK1H, SBNO2, SDF2L1, SERPINH1, SGO1, SLC25A14, SLC26A6, SLC35B1, SLC35F6, SLC39A13, SLC75A1, SNRPA1, SNRPD3, SNU13, SRD5A3, SS18, STAMBP, SYT13, SYT7, TAF1A, TCL1A, TDRD7, TFRC, THBS2, TMEM259, TMEM65, TOMM20, TPI1, TPM3, TRIP13, TTC1, TUBA1B, TUBB3, TXNRD2, TYK2, UGDH, UHRF1, UMPS, USP1, VPS16, VSTM2A, WASL, WDR18, WFS1, XRCC5, ZBTB6, ZNF496, ZNF512B

Column: CAM4-11-3886-s004.doc-1-Up-regulation
Caption: TCGA database, there were 1805 downregulated and 1932 upregulated AHGs in BC tissues (Table **S1**)  Table S1  Click here for additional data file
Genes (190): ACOT13, ACTR1A, AGRN, AIFM1, AOC1, APEX1, AREL1, ARID1A, ASCL1, ATG9B, ATP5MC1, AURKB, AZIN2, BAG1, BCAR1, BCKDK, BCOR, BDH1, BOLL, BRD3, C1orf216, CAD, CASK, CASP3, CASP6, CCDC137, CCL5, CCZ1B, CDC34, CDK5, CDK5R1, CDK9, CDKN3, CEMIP, CENPF, CENPS, CEP55, CLDN4, CORO1B, CPN2, CTTN, DCAF6, DCAF7, DDX23, DENND1C, DHFR, DMRT1, DOC2A, DPM1, DTL, ECE2, EEF1D, EFNA3, ELMO2, ESR1, EWSR1, FAF2, FANCL, FBRSL1, FBXL16, FDXR, FUS, FZD2, GALK1, GBP3, GDF15, GLIS2, GSDMD, GYG1, GZF1, HACL2, HDIP1, HES2, HLA-G, HMOX2, HOXB9, IFI44L, IFIT2, IFNB1, IGSF3, IL11, ILF3, INTS1, LARS2, LCORL, LGALS8, LIN37, LSM7, MAD2L1, MAP4K1, MARK2, MATCAP2, MCM3, MED10, METTL2B, MRPL37, MTHFD2, MUC1, MX1, NAGA, NAGPA, NAT10, NCAPD2, NCBP2, NCF2, NDUFB6, NEK4, NETO2, NSFL1C, NT5M, OMA1, PACS1, PAGR1, PDCD10, PDCD2L, PHTF2, PIK3R3, PLXNC1, PNPLA6, PPIC, PPP1R10, PPP1R9B, PSEN2, PSMC5, PSMD11, PSMF1, PSPH, QPRT, RAC2, RAD1, RASSF7, REC8, RELA, RFC3, RLN2, RNF10, RNF149, RNPS1, RPP25, RRM1, RUBCN, SCLY, SCO2, SEH1L, SFN, SKIC2, SKIL, SLC16A6, SLC20A1, SLC25A10, SLC26A1, SLC27A2, SLC30A9, SLX9, SMIM10L1, SMOX, SNRPB, SOD1, SPAG4, SPAST, SQLE, SQOR, SRGAP2, STAP1, STIMATE, STK25, STK4, STX6, TEX30, TFG, TGFB3, TH, TIMM17B, TIMM23, TMEM102, TMEM147, TMSB10, TOMM40, TOR3A, TRAM1, TRIM14, TTK, TUBG1, TXN, UBE2I, UBE2O, UBE2V2, VCP, ZNF668, ZWINT

Column: CAM4-11-3886-s004.doc-1-N_1932
Caption: TCGA database, there were 1805 downregulated and 1932 upregulated AHGs in BC tissues (Table **S1**)  Table S1  Click here for additional data file
Genes (192): ABCC10, ABRACL, ACP1, ACTR6, AGPAT1, AK2, AKT1S1, AMDHD2, APTX, ARPC4, ASPM, ATOSB, ATP6V1A, B4GALNT4, BAX, BCL2L11, BID, BMF, BOP1, BZW1, BZW2, CACYBP, CANX, CCNE1, CDC42, CHEK1, CIART, CLEC5A, CNOT3, COL12A1, COL6A2, COTL1, CPNE3, CSPG5, CST2, CTSB, CUX1, CXCL11, CXCR4, DAP3, DDX39A, DLGAP4, DMPK, DNAJC9, DNM2, DYNLRB1, DYRK2, EFR3A, ESPL1, ETNK2, EXOSC9, FAM114A1, FAM162A, FAM174B, FAM91A1, FANCG, FCAMR, FDPS, FHDC1, FLAD1, FLNB, FTSJ1, GALNT10, GCH1, GLMN, GMCL1, GOT2, HACD3, HEATR3, HLA-B, HSPB1, IFI30, IGFBP7, IKZF3, IMPDH1, IPO4, IRF3, ISG20, ITGB5, ITPR3, JPT2, KDM4B, KDM5B, KIF11, KPNA1, KPNA2, LACTB, LIG1, LUC7L, LUM, LYPLAL1, MAPK8IP3, MBOAT2, MCM2, MDK, MDM2, MEF2D, MEX3D, MFSD12, MFSD2A, MIPEP, MLEC, MMP12, MMP3, MMP9, MRGBP, MVD, MYO10, NDE1, NDUFA12, NINJ1, NIT1, NME1, NOSIP, NUPR1, OVGP1, PAK2, PARP1, PARS2, PBK, PCBD1, PDZD11, PKM, PLAUR, PLD3, POLR2H, POLR2L, POLR3E, PPDPF, PPP6R1, PRDX5, PSMB10, QRSL1, RAD51, RCC2, RDH14, REEP1, RIMKLA, RIOX1, RPN1, RRM2B, RRP1B, S100A11, SAP30BP, SEC16A, SEM1, SEPHS2, SETDB1, SH3GL1, SIAH2, SKA1, SLC18A1, SLC2A6, SLC52A2, SMNDC1, SNRPG, SPDL1, SQSTM1, SRA1, SRP54, SRRT, ST3GAL1, STAU1, STIL, STX3, TBC1D9, TBCD, THAP8, THOC6, TK1, TMBIM6, TMEM184B, TMEM9B, TMTC3, TPD52, TPD52L2, TTC39A, TWF1, UAP1, UBA6, UBE2C, UBE2E1, UBL7, UNC5B, VMAC, WDHD1, WDR77, XPO5, ZBED1, ZMPSTE24, ZNF101, ZNF688

Column: CAM4-11-3886-s004.doc-1-Unnamed_6
Caption: TCGA database, there were 1805 downregulated and 1932 upregulated AHGs in BC tissues (Table **S1**)  Table S1  Click here for additional data file
Genes (191): AK1, AKAP8, AKIP1, AMH, AMMECR1, ARSB, ATP5MJ, B4GALT2, BBC3, BCL2A1, BRCC3, BUB1, CACNA1H, CCDC47, CCNA2, CCP110, CCT3, CD276, CD2AP, CDC42SE1, CDC6, CDIPT, CDK1, CDK11B, CDK2AP1, CDKN1B, CEACAM6, CHCHD4, CNIH4, COL5A1, COLEC10, COPS6, DGCR6L, DIABLO, DNA2, DNM1L, DPCD, DPP7, DUSP5, ELOB, EMILIN1, EML2, ENAH, ESRP1, FBN2, FBRS, FKBP4, FLOT1, GEMIN7, GLRX2, GOLGA2, GOSR2, GPN1, GPRC5C, GRWD1, GTPBP4, HELLS, HMGB2, HMGCS1, HMOX1, HNRNPU, HPRT1, HSPH1, IDE, IFIH1, IKBKG, IL13RA1, IL9R, ING1, INHBA, INSM1, IRAK1, IRF9, ISG15, ITGA5, ITGB2, KDM5C, KLC2, LCP1, LGALS9, LHX9, LPXN, LSM4, LSM5, LSR, LTA, MAPKAPK2, MAPT, MCM4, METTL1, MKRN1, MRPL12, MRPL14, MRPL52, MSH6, MTSS1, MYH13, NCLN, NCOR2, NIT2, NUP210, OAS1, OASL, PABPN1, PAICS, PARP12, PAX9, PCYT2, PFDN2, PGAM1, PIPOX, PLOD3, PNP, POLD1, POLD2, POP7, PPME1, PPP1R7, PPRC1, PSMB6, PSMD8, PSMD9, PUS1, RAB34, RABGGTA, RACGAP1, RAD23B, RANBP17, RANGAP1, RFC2, RGS4, RGS5, RMC1, RNF4, RPL39L, RPL8, RTCA, S100A13, SALL3, SCYL2, SERF2, SERPINE1, SH2B2, SHCBP1, SLC19A2, SLC22A5, SLC25A44, SLC35E3, SLC37A4, SLC3A2, SMC2, SMPD4, SMYD2, SNX24, SNX4, SOCS1, SPG21, SPOCK1, SPSB3, SSBP1, TAF13, TAF9B, TATDN2, TBX1, TFDP1, TFF3, TGIF1, TIMP1, TMEM158, TMEM33, TMEM51, TMX1, TPBG, TRERF1, TRIM27, TRPS1, TSPO, TTYH3, TUBB, TYW2, UCHL5, UNC5A, UTS2, VANGL2, VEZT, VRK1, WDR4, WDR90, ZMIZ2, ZNF217, ZSCAN9

Column: CAM4-11-3886-s004.doc-1-Unnamed_7
Caption: TCGA database, there were 1805 downregulated and 1932 upregulated AHGs in BC tissues (Table **S1**)  Table S1  Click here for additional data file
Genes (192): ABCF2, ABHD3, ACBD3, ACOT7, ADCK2, ADISSP, ADORA2A, ANKRD39, AP2B1, ARHGAP8, ATP4B, ATP6AP2, B3GNT4, BCL3, BIRC5, CA12, CAPZA1, CCT6A, CD24, CEACAM7, CINP, CLEC16A, CNOT11, COA3, COL6A1, CPNE1, CRABP2, CTHRC1, CUL4A, CYB561, CYP2S1, CYTH2, DBNL, DLGAP5, DNPEP, DOP1B, DPM3, DYNLL1, EEF1E1, EFR3B, EIF2B5, ELFN2, ELOVL1, ERO1A, FABP6, FCER1G, FIRRM, FN1, FOXM1, GALR2, GATA3, GMFB, GRM4, GSTO1, GTF2E1, HAX1, HCK, HLA-F, HMGB3, HSPA13, HSPA9, HTRA2, IFI44, INIP, JPH3, KDELR3, KDM2A, KIF20A, KRT18, LAGE3, LAMP3, LIG3, LMNB2, LMX1B, LOXL2, MAGED2, MAPK13, MAST2, MBTPS2, MCHR1, MCM10, MEN1, MIMS1, MINPP1, MLF1, MMP8, MOB3A, MSRB1, MSRB2, MYB, MYBL2, MYO9B, NAA35, NBDY, NDUFB1, NDUFS6, NEMP1, NHERF2, NIF3L1, NIPA1, NKRF, NOL11, NOP16, NOP56, NOP58, NOX1, NRAS, NUCLEOLIN, NUDT1, NUSAP1, ORAI3, PANX2, PBOV1, PDIA3, PDRG1, PFN2, PHKG2, PIAS3, PIM3, POLR1D, PPP1R11, PRKCD, PSMC4, PSMD1, PSMD12, PSME1, PTBP3, PTK7, QSOX1, RAB20, RAB42, RABGEF1, RABGGTB, RANBP1, RASGRP1, RBKS, RELB, RER1, RFX5, RP1, RPS6KC1, RPUSD3, SEC11C, SELENOH, SERPINE2, SHB, SIGIRR, SLC10A3, SLC19A1, SLC25A32, SLC38A1, SLC7A1, SLC7A11, SMC4, SNRPD1, SOAT1, SOX4, SPARC, SPATA2L, SPDEF, SPP1, SRPK2, SRSF9, ST3GAL4, STK10, TARDBP, TCEA3, TELO2, TERT, TMA16, TMED7, TMEFF1, TNPO2, TOMM22, TP53INP1, UBA3, UBE2H, UGCG, URB2, VAV1, VCAN, VKORC1, WDR54, WIPI1, ZKSCAN4, ZNF124, ZNF239, ZNF771, ZNF93, ZNG1A, ZRSR2, ZWILCH

Column: CAM4-11-3886-s004.doc-1-Unnamed_8
Caption: TCGA database, there were 1805 downregulated and 1932 upregulated AHGs in BC tissues (Table **S1**)  Table S1  Click here for additional data file
Genes (192): ABCB9, ACAT2, ADAR, ADCY9, AGRP, AIMP1, AMPD2, ANP32E, APBA3, ARID3B, ARPC2, ASF1B, ATP13A3, ATP2A3, ATP6V1B2, ATXN2L, AUP1, BAD, BET1L, BGN, BHLHE40, BTK, BUB3, C1QL1, CCDC28B, CCND1, CDCA4, CDH11, CDK8, CENPA, CERS6, CHD4, CHRNA1, CKAP4, CLMB, CLNS1A, COL5A2, COX17, CPT2, CRELD2, CRIP2, CYB5R1, CYCS, CYP21A2, DAPK3, DBF4, DDIT4, DECR2, DHRS13, DNAJA1, DNAJC5, DNPH1, DOLK, DPAGT1, DTYMK, E2F7, EBP, ENO2, ESPN, EVI2A, EXOSC4, FANCA, FANCF, FASTKD5, FOXD1, FOXG1, FTH1, GABRA5, GAD1, GADD45G, GAMT, GEMIN6, GINS2, GLA, GLRX3, GRSF1, GSK3B, GSR, GSS, HCFC1R1, HDHD5, HILPDA, HLA-DQB1, HPSE, HRAS, ICA1, IDH2, IDUA, IER5L, IFI27, IMP3, JPT1, KANSL2, KCTD15, KIAA0513, KIF18B, KIF4A, LAP3, LDLRAD3, LEF1, LILRB2, LMO7, LRRC47, LRRC59, LSM1, LY6H, MAD2L2, MAGOHB, MAP3K11, MAPK9, MCRIP1, MDM4, MGAT2, MLH1, MRPL13, MSANTD3, MVP, NASP, NEDD8, NFKB2, NOL3, NOLC1, NQO1, OAS2, ORC6, P4HA1, P4HA2, PAQR4, PARD6A, PATJ, PCSK9, PDCD11, POLM, POLR3K, PPP2R5D, PPP4R1, PRDM1, PRR11, PSMB2, PSMB5, PSMB7, PSMC3IP, PSMD10, PSMD3, PSMD5, PSMG1, PSMG3, PTP4A2, PUF60, RIT1, RNF126, RNF213, RRS1, RSAD1, SCNN1D, SEC13, SGF29, SH3BGRL, SLC31A1, SLC6A8, SNX10, SOX12, SPATA2, SPHK2, SRM, STARD3, STIP1, STK39, STXBP2, SUB1, SYNGR3, SYTL2, TCF3, TIMCC, TLNRD1, TMBIM4, TMEM45A, TNFRSF12A, TNFRSF4, TOP2A, TOP6BL, TRAF5, TRAPPC2, TRIB3, UBE2D1, UFD1, UROS, VPS29, WDR12, XRCC6, YWHAB, ZNF174

Column: CAM4-11-3886-s004.doc-1-Unnamed_9
Caption: TCGA database, there were 1805 downregulated and 1932 upregulated AHGs in BC tissues (Table **S1**)  Table S1  Click here for additional data file
Genes (191): ACIN1, ACVR1B, AEBP1, AFG3L2, AGPAT5, AIMP2, ALDH1B1, ANAPC15, ANLN, ARTN, ASPSCR1, ATF6, ATP5MC3, ATP6AP1, B3GALNT1, BARD1, BASP1, BLVRB, BLZF1, BNIP1, BRCA1, C1QBP, CA9, CAPN1, CAPNS1, CARS2, CATSPERG, CBFB, CCNB3, CCNF, CD53, CD9, CDC50B, CENPU, CEP170B, CEP250, CIAO1, COL3A1, COL5A3, COXFA4L3, CTPS1, DAP, DDR1, DHCR24, DHRS2, DHX58, DHX9, DKC1, DNAJB2, DNMT3A, DR1, DSP, EAF2, EMC7, EPCAM, ERGIC1, F2R, FADD, FAM53B, FEN1, FGD6, FGFR3, FOXP3, GINS1, GLRX, GLYR1, GOLM1, GPI, GPS1, GTF2E2, GTF2F1, HLA-A, HOXB1, HSPA1L, HSPA6, HSPBP1, IER3, IFI6, IFITM3, INA, INAVA, IRF7, ITGB7, KCTD3, KIAA1958, KIAA2013, KIF23, KRT19, LCK, LILRB4, LOXL1, MAGED1, MBOAT7, ME2, MMP13, MORC2, MRPL15, MRPL34, MRPL57, MSMO1, MTERF3, MTHFD1L, MTMR1, MTX1, MVK, MX2, MYD88, NCAPG, NCDN, NDUFA2, NEFL, NHP2, NINJ2, NRARP, NSL1, NT5DC2, NUP85, P4HB, PA2G4, PADI1, PAXIP1, PCLAF, PDXP, PEX13, PFDN6, PLA2G7, PLEC, PLEKHO1, PMAIP1, POLA2, PPARD, PPIAL4A, PPT1, PRMT1, PSMA5, PSMD13, PSMD6, RAD54L, RALA, RBX1, RET, RND1, RPN2, RUVBL1, RUVBL2, SACK1D, SAP30, SEC61G, SEMA5B, SEPHS1, SFPQ, SLA, SLC1A4, SLC25A29, SLC39A1, SLIRP, SMIM29, SNAPC5, SNRNP40, SRSF1, STK11, SYCP2, TAP1, TIGAR, TMEM186, TMEM254, TP53BP2, TPM4, TPX2, TRABD, TRPC4, TSPAN13, TXNDC9, UBE2D2, UBE2S, UPRT, USP39, USP7, UTP11, UTP14A, VAV3, VDAC1, VHL, WBP1, WFDC1, YKT6, ZMYND8, ZNF367, ZNF398, ZNF48, ZNF544
